Paper: PMC1260016 (part 1 of 2)
Gene lists read by software from the paper's tables and supplementary files (Rummagene). Names were converted to human gene symbols, whatever the organism studied; row order is not kept.

Column: 1471-213X-5-22-S7.xls-Sheet1-Unnamed_0
Caption: (see Additional file-1, 2, 3, 4, 5). Microarray analysis showed that 11,000 of the ~1**7**  Additional File 7Supplementary file -1Sb that represents excel file representation of ≥ 2 fold over expressed genes in Pooled-ESC samples hybridized against HuURNA  Click here for file
Genes (1990): EXOSC5, HMGB3, DDX21, GRK5, NHP2, ASPM, TAX1BP1, STIP1, MSH5, TRIM33, RPS26, DDX1, SNW1, IRF3, ACTL6A, TXLNG, FANCG, ZNF71, CS, WDR18, EIF2S1, QPRT, NEDD4, NUDT2, PCNP, GRID2, KCMF1, PAWR, TIMELESS, PPP2R3B, GLTP, ANKRA2, PCDHB2, FOXA3, NVL, NR2F6, TOMM40, CCND2, EEF1E1, EPHX3, RIF1, CSNK1A1, PHF20L1, METAP1, MCAT, PPP2R5E, FGFR1, HNRNPU, ADAM18, ETV1, TMED2, CHD1L, RPL14, FSTL1, XPOT, BTNL3, PDCD10, CDX2, RPL17, PAXIP1, PIGK, CUL2, BAHD1, GHSR, SOX2, TAF7, DDX50, COL6A3, THOC7, EIF2S3, CBX3, EEF1G, CENPF, KAT2A, SH3PXD2B, PYGB, LUC7L3, MOB1A, EIF3F, PPAT, DDOST, KCNQ5, ID3, CACNG5, KLF10, ITSN1, HIC2, ILF3, RAB5A, UHRF2, EPN1, KIAA1328, MAPK8, ARAP3, SOCS6, HSPD1, BRIX1, WDR62, ZBTB14, POLG2, PRPF40A, LSM6, RPS19, POSTN, HELLS, REEP5, RPL21, AGK, COA4, RAB18, LRIG2, ZNF442, DRD3, PIR, NASP, POU4F3, NOP56, NSD1, EDEM2, GUSB, H2AZ2, AFDN, ERCC8, CCNC, NEK6, GMNN, PRDX4, STK24, PLEKHG2, IDO1, ZMYM4, ACIN1, ERP29, ARID3A, ALCAM, TK1, PDPN, RPS13, ELAVL4, AGGF1, PUS1, ADGRV1, ATP2A2, MALT1, MRPL28, IGSF3, UNG, MRPS35, FNDC3B, PRKAB2, SHROOM3, MMD, IGSF1, PTPRK, SRSF10, WNT3, EMC2, HHIP, AGL, CNKSR1, DEXI, GCNT2, CRABP1, DNTTIP2, FOXD1, FOXO4, FZD3, FUT8, KIF13A, GLO1, RPS16, PDGFA, RASA1, TMSB4X, CHERP, PHC1, SKP2, CEP128, ME2, ZBTB7A, MOCOS, MTRES1, MTERF3, JMJD6, NUCLEOLIN, KLHL31, FOCAD, ZNF43, RPRM, MAN2A1, RPL29, DCPS, ELP2, EBF2, MTREX, NLGN1, RAD18, MYRIP, ZNF23, STX7, G3BP1, UTF1, FXN, CAPZA1, FUT4, GCN1, SCAMP1, GDF3, AKT1, TFAP2C, RFC5, STAU2, PTPN13, RPL9, ZNF12, CREB3L3, SEMA5B, EFNA4, UBE2C, EPHA7, KIAA1586, NDE1, ITGAV, TAF5, METTL5, SEC23A, FOXD3, ATG3, ALDH18A1, LIN7A, SPCS3, MBIP, PSMD7, GTF2I, UGP2, ICE2, RAD51AP1, UFL1, GMFB, HYCC1, RPS6KA3, MNAT1, POLR2F, RBM28, NMRK2, CD9, CTSC, MTHFD2, CD24, MAP4K4, ILF2, EIF3H, PLEKHJ1, SMUG1, P3H1, MID1, RBM12, TDP2, CAND1, LSM2, CDC23, MRPS25, STAMBP, DPPA4, SMARCAD1, RPS17, B4GALT2, GNL3, CA14, TSC1, BCL2L12, HSPA8, ELOVL1, EHMT1, ZMYM2, AGTRAP, NUCKS1, PRPS1, NAMPT, ATR, ENTREP1, SLC39A7, ZNF195, ELP1, BLTP1, MAOA, SLC25A24, DSG2, POLR3G, LRRC20, TRPA1, PGAP1, PA2G4, ZNF117, SNRPF, PARP4, ZNG1B, IQGAP1, PAK3, TIMM9, PGAM1, NCAPG2, GNA13, UBE2T, CDCP1, PCDH11X, COL19A1, LDHB, TAS2R8, MRPS7, GTF3C4, CDK8, NELFA, SAE1, FUBP3, EDEM3, CEND1, LYPLA1, CDH1, SERPINB9, ENY2, SNX24, TNC, TMEM54, AFG3L2, RPS3A, FGR, TOP3B, ADGRL2, RBBP6, SULT1A3, MRPS27, CTSV, MICAL1, KCNH1, MAD2L1BP, PDSS2, AIMP1, EXTL3, RPS5, PKN2, PRG2, JADE1, POT1, UTP6, P3H3, ATP1B3, RARS1, JMJD1C, NECAB2, LGR4, PPP1CB, GPR160, YLPM1, PRMT1, PRKDC, SRSF7, ITGA2B, GDF11, ZC3H15, PHF7, ALPL, FOXM1, SF3B6, POLE2, GRHL2, ARHGEF16, STK3, RMI1, GAN, C9orf40, MTFP1, CCT2, FOXN3, HOXA3, WDR33, H2AX, SNRPD3, CWC15, HNRNPC, ZNF135, PAXBP1, FSCN1, CCT8L2, TGM5, LMNB2, FRA10AC1, SPTLC1, LRCH2, SIX1, AARS1, HMG20A, RPAP1, AP1AR, CNN3, SNRPD1, CCAR1, VGLL4, CSTF2, PROSER1, CHAF1B, CLMP, PARN, INTS13, RPL12, ACLY, NME1, MMP15, BRCC3, BTNL8, ADSL, POLR2K, TNNI3K, RPL3L, COX7B, RRP9, KYAT3, NKTR, EIF4A1, TXNDC16, NIPBL, SEC11A, POGK, ZNF74, CDC7, NCALD, VRTN, VCL, H3C6, BMPR1A, PSMA1, ATP4B, HTR1D, SEPHS1, CLP1, GLMN, ZNF302, NUDT5, KNSTRN, ARID2, SCYL2, DUSP12, RRP15, PCCA, AHCYL1, PIAS2, LRRC59, GALNT13, DLG3, TRIAP1, ZHX2, AFP, SLC16A2, COPB2, XRN2, PLK4, RCC1, LIN37, UBE2E3, CTBP2, BMF, PCGF2, NCBP3, ATXN10, DIMT1, MIS18BP1, PPP2R1B, PPFIA1, MAB21L2, SLC35F2, MED4, ZNF695, RPS24, SEC24A, GSPT1, GOLGA4, FECH, CDC20, ZNF35, SLC16A1, CDCA3, BLOC1S4, CCND1, MYO1E, DKC1, LYPLA2, NIF3L1, MYH10, ZNF217, CENPI, LSM14A, STK26, NAPG, MFAP2, GABRB1, COP1, EIF4B, TAF9B, BCAS2, GFPT1, RDH11, DNMT3B, BYSL, ENPP1, MAP4, HDGF, IMPDH2, MYO19, ZNF83, PIF1, FBXO5, DHX35, HMMR, PHGDH, ZNF398, MIS18A, EP400, PRODH, MBTD1, SLC7A4, ZIC3, RAB26, VRK2, ZNF496, TMEM131L, MYL4, GALNT3, KEL, SREK1, SHLD2, MAPRE2, CLDN6, SDCCAG8, GREM1, RPS23, RRS1, COL18A1, AGPAT4, KLC1, CLDN14, BLMH, MTMR7, RRP1B, ZNF84, AQR, CYB5B, SENP6, BRWD1, MTHFD1, RIOK2, GP1BA, TNPO1, SART3, ALG13, H3C7, MMS19, NPM3, GNL2, GALNT1, SSBP1, KDM4A, TTC4, LTN1, GNPAT, MTAP, SIRT6, ENTPD2, HDLBP, GSTP1, ZNF222, NIN, ACTC1, PYGL, CNIH4, ARHGAP21, HLTF, POLR3D, TULP4, SRP72, UTP3, FASN, PPIL1, SMARCD1, VDAC2, HMGN3, MCM4, PREX2, CYRIB, ST18, USP9Y, AURKB, SEC23IP, MIMS2, ARFGEF1, TOP2B, MLEC, STXBP3, RPL10, IKZF3, CHD1, PWP1, SLC13A4, SRSF1, LPAR4, PSMB2, KIF4A, CHD8, LMAN2, KPNA2, EIF4EBP1, DUX4, KCNE2, SMARCA4, EXOSC7, SOX14, ZBTB3, GLDC, EPRS1, RPL4, CPAP, SLC41A3, ARMC1, ABCG8, XPO5, MMP1, EIF5A, HTATSF1, PEMT, ZNF268, EHHADH, SOX1, EXOC4, MFAP1, CARHSP1, GYG2, ACOXL, DLGAP2, EIF4G1, ZNF93, ZNF606, RPLP1, FUT9, SLC6A15, SS18L2, FANCL, GPR50, IGF2BP2, ARMCX5, CHST8, CDC25C, SUMO1, EXOSC3, MTF2, KPNA3, PYCR1, RND3, GPC4, PAPSS1, NELL2, PPP1R3B, RPL23A, PTPN3, RPL28, PRSS8, MDK, CNOT2, SH3D19, SFMBT2, S100A4, MAPK9, SLC7A5, WWC2, GSPT2, CPSF6, PTGR1, PARD6G, AMBP, H4C3, LARP7, MRPL39, TFAP2D, AURKA, PALD1, KDM2B, MFGE8, PDHB, BAGE4, CAAP1, IER3, AMPD1, CHM, RRN3, LARS1, SPATA6L, PLCB4, PFKFB3, TRIM45, RHEB, THOC2, ACAT2, PANX1, PDCD11, ASNS, PGM2, USP1, SET, MICB, SPAG5, LAMB1, MRS2, RPS29, TNNT1, MASP1, SALL3, NOLC1, TAS2R5, TROAP, ERLIN1, VCP, MRPS28, USP53, SLC25A5, RB1CC1, SRP54, MORF4L1, UACA, PBX3, RALGPS2, SPAG9, NUP160, FGF2, SMC1A, SUPT16H, CDH2, ARHGEF19, F7, NTHL1, ZNF146, ZIC2, TPX2, PSMC2, ZNF254, CHST6, SDAD1, MRPL11, COL12A1, MRPL37, TUT4, RPL30, RCN2, FOXL1, M6PR, PLGRKT, CAPN1, SLC5A6, GPR21, SUCLA2, HAT1, ALG6, SIX3, RBM26, CER1, CDC123, DDX11, GLA, CTTNBP2, MAP3K11, EXOC6, MRPL42, EEF1A1, SERBP1, GALNT7, STEAP3, REG1B, PSMD13, PDCD2, CYFIP1, ROBO1, EEF1B2, TOMM22, FOSL1, FXYD5, POU2F1, CLDN7, ITSN2, TCF7L1, CBR4, NIPSNAP1, PTK7, IL22RA1, SLC35A1, PLOD2, SOX15, VILL, STX6, EIF4G2, IMMT, ENAH, IL1RAPL1, CHST15, MAPKAP1, GNA11, THYN1, MATR3, POLR1H, CNN2, TTC19, PFAS, PPP4R3A, HNRNPAB, GPD1L, HSBP1, LAG3, COL26A1, NDUFS4, TNFRSF10D, ARIH1, ERMAP, KRTAP1-1, RHCE, DARS1, SSB, SEMA6A, ATM, PHIP, BIRC5, KRT37, ZNF24, DUS4L, ACP1, TRA2A, DDX46, AKR1A1, CRMP1, IPO5, RPL18A, HNRNPF, LTBP1, RBM27, PLCB3, ASF1A, NOAZFP, TMEM14C, CKAP2, PSMB6, AKAP9, RBBP4, ZNF614, ZXDA, NDUFB11, POLR1E, ATP5MF, GIP, FKBP1B, HMGB1, FNBP1L, LEFTY1, IDI1, DNAJC2, ANP32A, ZNF257, KIF20A, GTF2IRD1, MYB, MRPL32, BMP2K, TMEFF1, PROM1, PELI1, RPS27A, SMARCE1, PHF21A, PCDHA10, NAA16, CLIC1, CTH, CDH3, YWHAZ, CKS2, NPM1, DDB2, ADAMTS6, NEIL3, RBM11, DNAI7, EZH2, ARHGAP12, TRO, APBB2, SAR1A, TYMS, GABRA1, GALNT10, USP24, PCNA, PAPPA2, HAPLN1, PRPF39, PCDHB3, F2RL1, PRP4K, HAUS4, C2CD5, DHX8, FBXL17, OTUD6B, NOP16, COPB1, MRE11, PMEL, TUBB, GDI2, COL4A5, CCT5, ZNF7, MIXL1, VAMP7, PGM3, ANKRD17, RBM25, EIF3J, SIRT1, CSE1L, ADRB2, TIA1, CDA, HOMER1, CCZ1B, UBE2N, RNF167, PPP2CA, PRKCI, PRKX, DDX3X, KIF21A, POU4F2, MCM10, PTPN11, FKBP3, ARL5B, DDX47, NSL1, POLR1D, RHOT2, NIPSNAP2, YTHDF3, PNPO, CXCL6, DDX27, HNRNPA1, ECEL1, EIF3M, WAPL, AP2S1, INPP5F, PSMD1, VENTX, IQGAP2, FUBP1, PMF1, HSPA14, ARID1B, PTPRG, IFT81, RPS21, FKBP4, KCNB2, CHST4, BTAF1, MAZ, PTTG1IP, SALL4, ATP6V1D, RCN1, CEBPZ, CCNB2, COL4A1, TFRC, TFAP4, FBN2, EIF3L, ELOVL6, SNAP29, RGS17, ACAP2, RAB40B, ZBTB21, POMP, PGK1, HSP90AB1, PLS1, SLITRK4, SQLE, GCA, FBXO21, CENPH, TKT, DNAJB11, PDP2, ZMYM3, NME4, PSMD14, YES1, NME2, RBBP7, MUC3B, PDHA1, COQ3, MSH2, TCFL5, HSD17B10, HNRNPL, AQP9, CHST10, TEAD4, COL8A1, ANKRD10, SCAF11, LAPTM4B, FIGNL1, PDIA3, CD59, DHX36, IGFBP2, ZNF134, SALL2, MRPL19, KIF20B, TOMM20, FBXO11, SLC1A7, IFNAR1, RPL24, KLHL7, HACE1, DNAJC13, RCBTB1, PTTG1, TUBB6, PRRC2C, EDIL3, PSMB1, EIF5B, ZNF266, ACTN3, GUCY1A1, TPST2, MCOLN3, AADAT, MRPL30, VANGL2, MC2R, NDUFS5, RAB8B, TGM6, TACC3, ATRX, ARID1A, UHRF1, DSP, PNMT, UBA3, BCAT1, SLC35D2, P4HB, AGTPBP1, CPE, EDAR, VEZT, HPS3, TMEM258, KIF2C, ERCC2, SNRPN, ST6GAL1, RPS3, FANCD2, TRIP10, B9D1, APTX, CENPA, MYC, RCHY1, ACSL3, KIAA1549, SOCS2, MED31, SCG2, KCNN2, KIZ, TRIM28, PEX1, VAX2, TARBP2, IPO7, ZNF267, UCP1, MMP13, RPL15, TGS1, MAP3K4, CDV3, HTATIP2, MRPL12, SRGAP2, ZSCAN16, LIG3, RPL18, GJA1, NPAS1, POLR3E, PSMA3, EHMT2, TRIP13, ARL4D, STIM1, ELOA, STC1, FERMT1, FGF5, RSRP1, DNAJB6, ZNF3, SLC1A5, SMS, GAL, SUMO2, CCT3, GTF2H3, NFE2, ROCK1, ARMC8, EIF4E2, SIX4, MYEF2, MYL11, PDK1, ANGPTL1, ABRACL, ANKRD12, VAPB, AP1M2, CPOX, SNRPB, KRT18, APEX1, TIAL1, RPP30, SACS, RPS4X, CDCA4, CTNNA1, SC5D, BIRC6, ZC3H13, IGDCC3, CEP55, EXOSC2, PPIL4, TSPAN6, PLK1, SNRPA, PLA2G3, TGFB2, LMAN1, HEPH, HSP90AA1, BAIAP2L1, CDKAL1, FASTKD4, SLBP, SMC2, UQCRH, SCRN1, RAI14, TBL2, CXADR, PMPCB, CASP3, PTGFRN, YEATS2, ATXN3, PTPRZ1, SEC24B, ELAVL2, PAK1, TENT4A, TCTN3, PSMB3, XRCC3, CHORDC1, WDR12, FKBP10, DUX1, N4BP1, SCD, NPEPPS, METTL9, EDA2R, TNPO3, SHMT2, CCNL1, HEY2, TXNL1, DCP2, EMG1, SRI, TNMD, EFCAB14, CRLF3, NSD2, PSMB7, PITPNC1, ATG5, ADAM10, CDK2AP1, PSMD5, NUP107, GPR143, PARM1, GCSH, ABCE1, DNM1L, RPL38, RPL10A, CLINT1, SRPX2, TMPO, PSMB5, GLI2, NDUFAF4, TNRC6A, RPL13A, CTPS2, LMAN1L, KCNMA1, AP1G2, SLC25A13, NUP93, ITGB3BP, USP46, ITM2C, FOXO3B, SPRED1, KLK8, ZNF638, ZCCHC8, ALOX15, TOP1, FIG4, NOX3, KDM4B, NETO2, EIF4A2, MTMR4, PRMT5, TBCA, MEST, UBXN4, PPOX, WWP1, GULP1, FGF4, NCBP2, SNRPD2, HMBS, NUP50, XRCC6, MRPS18A, TNFRSF10B, BEND3, PTK2, OGA, HMGN2, CDK2, TEX10, PRKD2, POLI, SFRP2, MIPEP, TFCP2, FADS2, TRAP1, CEP68, ZNF207, TTPA, HSPA4, CENPU, AP4M1, MCM3, ADCY8, CKS1B, RPSA, COL5A2, PSMC6, PUM3, KRT8, MGST1, RPRD1A, OTUB2, SFRP1, WASHC4, PSME4, GNB4, MRPL23, SLC25A3, PCF11, PDAP1, BOP1, DEFB121, MED1, AZI2, THUMPD1, CEBPG, PTPRH, UTP14C, PJA1, FGF13, MRPL15, ESF1, FBL, MAPRE1, ORC2, GORASP2, ALDH7A1, PRKAG2, C9orf72, EIF4H, HOXD13, RPS27, MAP3K1, ZNF280C, MCM2, GPATCH2L, LEFTY2, RAB28, PDCL, NAP1L1, HMGCR, DLGAP5, ADD2, MAK16, DSEL, CHAF1A, CCDC14, PIM1, HAS2, DDX55, RACGAP1, H2BC17, RCC2, DHX29, MEF2B, ADH5, UBE2K, FZD10, OLFML3, ELOVL5, FSD1, SERTAD1, ATF1, SLAIN2, SQSTM1, ITGA4, OXA1L, CPSF4, ZCCHC17, FUS, FN1, DDX10, CHMP2A, HMGCS1, TPP2, PTPN2, BCAR3, SRD5A1, NRP2, ZMYM1, POU5F1, GCNT3, TRDMT1, PFN1, ADAM12, FEM1B, ADA, RPS2, SP4, GGCT, PAX1, KIF14, MN1, ADAM23, ADK, SDHAF3, TRAF4, UCN, KHDRBS1, IMPA1, MRPS2, NANOG, RANBP1, TCOF1, OCLN, SLC39A2, POLD2, EIF3D, HACD1, PIK3CB, ZNF607, RECQL, CTDSPL2, AGPS, IGDCC4, TRMT10C, CALU, LSR, CHTF18, NGLY1, TCEAL9, USP39, ENTPD7, ENPP4, TFAM, SMC6, FZD7, USP13, TFAP2A, OSTC, DNMT3A, TUSC3, DST, GAPDH, PELI2, SPRR1B, EIF3B, PNISR, UGGT1, MACROH2A2, PPIA, RSF1, TGFBI, YWHAE, IL36B, SAMM50, DAP3, DGKQ, CCKBR, NUSAP1, XPO4, GPC3, FTSJ1, GOLGB1, LCK, ZFR, RBP3, NAE1, RAB25, TERF1, DCLRE1A, SNX6, H4C4, INTU, ZBTB25, SMC4, EPHA1, OXSR1, BAMBI, ANKRD7, DPAGT1, ANLN, ESD, ZNF334, MRPL40, VAV3, MATN2, CHML, PABPC4, EPC2, HSPA5, DPP3, TNFRSF8, SMAP1, FLAD1, ATP6V0A2, XRCC5, ZBED4, RPA3, TRIM16, STRBP, SLC38A2, COG4, FZD5, RARS2, LIN28A, COPS4, EXOSC9, RAB3B, HMGB2, PALS1, CDYL, NRBP2, KLRC1, TOM1L1, HAND1, PIP, CD2AP, EIF4EBP2, SMYD3, ANK3, POLA1, KHDRBS2, TRIB1, DDX31, PSMA2, ZNF317, TYR, RPLP0, PRIM2, RAD21, PUDP, TCEA1, YARS1, CASK, POLD3, APEX2, SPCS2, PRDM14, ZCCHC10, CHD9, COL6A1, PPP1CA, COL9A1, PGD, SLC38A1, POU2F2, WDFY1, TAF9, ZFPM2, DCTPP1, RARRES2, ADAM19, TGIF2, UBA1, CENPE, CDC14B, PTTG2, ATIC, IL6ST, B3GNT7, RPL36AL, OR51E2, GRM7, KIF22, RFX5, PIM2, RNF138, CCDC90B, PSMD11, TUB, SCN5A, NEDD4L, ANKRD1, DSN1, NECAB1, LRP8, RPP40, SERPINA4, RPP25, DLC1, H3C8, CCT4, PTBP1, ATF4, TCERG1, NUDC, CIAO1, KLKB1, BPIFB4, LSM7, PREP, FZR1, NAV2, MAPK4, BMS1, TIGAR, NARS1, FOXD2, EIF5, STRAP, U2SURP, IRAK2, SPAST, FABP5, CPSF3, GPC6, SNRNP200, RTCB, IRF2BPL, TARDBP, SCFD1, HIF1A, TXN, TFPI2, EIF3E, EIF2B1, CYP19A1, GPN1, ARHGEF18, CYP26A1, HMGA1, LGALS12, FXR1, API5, WDR11, BUB1, DBN1, SLC26A6, SNF8, NUDT21, XPO1, PRDX1, XPO7, ERH, KCTD2, MAL2, RFWD3, PDS5A, COPS3, PPCDC, NUP133, BMP7, LYRM4, NDN, RBM39, PGGT1B, NUP155, CNTNAP2, SALL1, POC1A, ECI2, BLOC1S1, NUDT1, G0S2, BZW2, CD200, PBRM1, PTPN12, RIOX1, ELP4, DMXL2, AMT, MAD2L2, LTB, ELOC, SIX6, RGP1, DONSON, MTOR, AKAP12, IL17F, BCOR, NXN, SNRPA1, NT5C, MIF, ZFP64, KPNB1, NR5A2, DUSP6, CNOT10, EFNB2, ZDHHC17, CAST, EIF3C, HOXC9, HDAC8, DUSP4, IKZF5, OBI1, GOLM1, UCHL5, HNRNPH3, ARF6, JADE3, COL1A2, CLNS1A, DENND10, KPNA4, LRRN1, RYR1, OSBPL9, OR10H1, HNRNPR, SUCLG2, CKAP5, ID1, EIF3K, RABGGTB, DNAJB5, RNGTT, ADGRG2, POLR2G, CDT1, DNAJC28, DLAT, SERF1B, DAB1, WDR1, GDF15, CHST11, RBMX, SLC75A1, MAPKAPK5, FNTA, CLTC, SLC39A10, SSRP1, NUP205, CDK5RAP2, CNTLN, POLR1C, HSPA9, ADNP, TALDO1, NACA2, TUBA1B, DNAJC8, COL23A1, DIDO1, DPH5, MTMR2, EXOC2, AP5M1, UGT1A6, EDRF1, SOX21, CCNB1, CBX2, RAD50, ZNF155, ALAS2, CBLC, CLDN9, TXNRD1, MAGOH, RND2, NES, NEXMIF, CTR9, UQCRB, PARP8, HPS1, GCFC2, ANAPC5, GFPT2, COCH, NDUFA12, PAFAH1B3, NDC80, NUP37, ZNF277, RNMT, CBX1, SPAG11B, KARS1, MOB1B, NMU, RFC3, ZNF189, FRAS1, HCCS, CILK1, RNASEH2A, RPL7, SNX5, RPF1, KNTC1, NCK1, TLK1, TRMT11, CCDC197, TMX1, RPL3, RNF20, CNMD, AK5, IKZF2, PITX2, ORC1, SYN3, IFRD1, RPS9, ITGB5, ZNF107, INTS2, RAB9A, TLE4, RPL19, MRPL50, CDKN1B, MCM7, RSL24D1, NDUFAB1, HECTD1, ENO1, RPL35, HIKESHI, JPT1, TIMM21, RTTN, CRLF1, IGF2BP1, MYL7, PODXL, GART, TNFRSF12A, CAPN7, MYOZ3, CYP11B2, RPL34, STAG1, SLC4A1, SACK1D, NREP, IBTK, TBCD, LAPTM5, NCKAP1, SLC35A5, TPT1, IDH1, ASMTL, CSRP2, CDK16, SP100, SUGT1, ACVR2B, DTYMK, FZD8, CCT8, NOP10, MAGED1, IER2, KHDC4, MAP4K3, MYBL2, RRM2, ENOX2, FAM120C, TMEM126B, SUCO, PDIA6, ZNF219, DDX28, TBL1XR1, IFITM1, TIMM13, DCPH1, PAK1IP1, WARS2, FRAT2, NSMCE4A, ARR3, CCL17, SLC39A14, IVNS1ABP, TTF2, PSIP1, ARHGAP5, OIP5, E2F3, PPP1R8, SEC13, ATP5PO, PSMA4, CDH20, IFNA16, MUTYH, TFB1M, RAD54B, NCR2, TFB2M, CDK4, PERP, VPS8, B4GALT4, SH3BP4, TDP1, MCM5, CARS1, NAT8, USP10, NWD2, GRAMD1A, STX3, PANK2, TNFAIP8, FEN1, TUT7, PRDX6, RABEP1, CENPK, EAPP, COPS6, MPZL2, MSH6, VTA1, ANXA5, RAB3GAP1, BUB3, ACTR2, ATAD2, SMO, ZNF215, WSB1, MDH1, PANK3, USO1, CCDC88A, PHF20, CRABP2, PIK3C2A, TPI1, AMMECR1, RPL31, TNIK, THAP9, EOMES, SEC61A1, OPRD1, USP28, SERPINH1, EPCAM, IRF7, TBCE, DRAP1, GMDS, BICD1, WDR3, RPL6, ARPP19, EIF2B3, UBE2D1, GCLC, SLC25A40, RPA1, HAUS6, LGI1, UTP11, GALNT12, ROR1, DPYSL2, FBXO22, MRPL35, GRB7, SLC25A6, ANK2, REL, UBA5, HDAC2, HARS2, RPS18, BET1, YTHDF2, FGB, MGAT4A, SIRPA, CERT1, NDUFV2, PHB2, ENSA, GINS2, MRPS31, OLA1, CNOT7, WDR19, ATP5PD, VBP1, CRIPTO, PXDN, GNRH2, ACTA1, MRPL1, WNT5A, DLG5, DLG1, RPL35A, EML4, PRICKLE4, G2E3
